Paper: PMC8537852
Gene lists read by software from the paper's tables and supplementary files (Rummagene). Names were converted to human gene symbols, whatever the organism studied; row order is not kept.

Column: jcm-10-04679.nxml--Gene_Name; jcm-10-04679.nxml--Unnamed_0
Caption: 20–24 weeks in women who subsequently developed PE in comparison to the control group (**Table 3**)  Longitudinal study by targeted proteomics of 21 urinary proteins in women with and without preeclampsiaGene NameSERPINA7CPAFMITIH2TFA1BGSERPINA3GCALBSERPINA1C3ORM1SERPINA6ORM2TTRHBA1HBBSERPINC1AZGP1CA1SHBG
Genes (21): A1BG AFM ALB AZGP1 C3 CA1 CP GC HBA1 HBB ITIH2 ORM1 ORM2 SERPINA1 SERPINA3 SERPINA6 SERPINA7 SERPINC1 SHBG TF TTR
